Gene lists read by software from the paper's tables and supplementary files (Rummagene). Names were converted to human gene symbols, whatever the organism studied; row order is not kept.

Genes (11): F9, F8, F2, F7, F12, F3, F11, F5, MAMLD1, F10, ATP5PF
Column: 41598_2025_Article_21427.nxml-Table_2-Formulation; 41598_2025_Article_21427.nxml-Table_3-Formulation; 41598_2025_Article_21427.nxml-Table_8-Formulation

Paper: PMC12559192
